Paper: PMC12581410
Source: Rummagene, which extracts columns of genes from supplementary tables. Genes are given as human symbols even where the study used another organism, and not in the table's order.

Column: oncotarget-16-28764.nxml-Table_1-Gene
Genes (10): HSPA5, CCL3, A2M, SUV39H1, DGKZ, ABCC3, XPO1, RPL19, VCP, RRM1
